Paper: PMC5841757
Gene lists read by software from the paper's tables and supplementary files (Rummagene). Names were converted to human gene symbols, whatever the organism studied; row order is not kept.

Column: pone.0193271.s002.xlsx-Model_5_Results_Compiled_and_An-Unnamed_1
Caption: DMPs predicted moderate to severe cognitive impairment at ten years of age (Fig 2, **S2 Table**)  Logistic regression and sensitivity analysis.Logistic regression modeling identified 17 DMPs that predicted a significantly greater risk of neurocognitive impairment (LPA score = 3 or 4 versus LPA score = 1 or 2) at 10 year of age. In a sensitivity analysis excluding 18 autistic individuals, 12 (71%) DMPs remained significant.(XLSX)  Click here for additional data file
Genes (15): RHOF, ECE1, SH3BP5, STX1A, CABLES1, PRKCZ, RIN3, ADCY7, GNAO1, CLDN7, RDH13, GATAD2B, BCL6, TFAP2A, NCF4

Column: pone.0193271.s001.xlsx-Sheet1-Associated_Gene
Caption: from spontaneous versus indicated EPTB identified 250 differentially methylated probes (DMPs) (e.g. CpG sites) (**S1 Table**)  DMPs associated with EPTB.A total of 250 probes displayed differential methylation (DM) in spontaneous versus indicated EPTB. Gene and intragene region annotations are included. Significance was defined as FDR q-value < 0.05 and an absolute median beta difference ≥ |0.10|.(XLSX)  Click here for additional data file
Genes (209): DSCAM, ERN1, RECQL5, SLC29A1, DDR1, KAZALD1, XIRP1, PLXNB1, TMEM45A, SLC11A1, SERPINC1, PTPRU, PTPN3, SLC13A2, PLGRKT, KSR1, HTR1D, CYREN, KANK4, IL1R2, SYNE3, IL22RA2, EXTL2, PLIN2, SH3RF1, AGO2, ZNF783, TRIB3, NUPR1, PLPP4, INAVA, SH3BP5, GATAD2B, FXYD4, SYNGR3, PRKCZ, SYN2, SV2C, PNPLA2, PPARG, ERRFI1, TENM4, ZBTB4, MNMIP1, HUNK, HK2, FRMD6, DAPK3, ADCY7, TP63, UNC119, NCF4, MGAT5, SH3PXD2A, RAC1, SYNJ2, FMNL2, VMA22, SETBP1, CLDN7, HSD3B1, SLC25A15, TBC1D9, NCOR2, BCL9L, SLC2A9, GALE, CABLES1, ZP3, HPCAL1, UBTD1, RIN3, PKNOX1, EGFR, CDH1, ANAPC11, RHOBTB3, WSB1, RHOF, HSD17B8, SEPTIN9, CYP11A1, ANKRD11, PEBP1, BCL6, KRT24, PCGF3, MAPK8IP3, CCL27, MTA1, STC2, CMIP, HAPSTR1, SH3GL1, INHBA, PSD3, ZNF175, MBD3, H1-6, ST3GAL1, RAB20, SYN3, LIMCH1, WDFY2, SLC7A5, OSBPL8, MCPH1, HMBOX1, MAP1S, TK2, PTTG1, TVP23A, TGM1, CHML, VPS8, TRAF5, ECE1, TINAGL1, LAMC2, PLXND1, KRT19, PAPPA2, HK1, SH2D6, ZNF385A, SYDE1, STX1A, ARID3A, GPR87, GNA12, KRT23, MLLT1, PDZD2, PRKCE, HIC2, LDLRAP1, TNRC18, TFAP2A, JPH2, NEK6, LDHA, LARP1, S100A2, RAB26, BANP, GJC2, MEGF11, LMTK2, CEACAM19, ASAP2, NUMBL, OSBPL3, ZNF23, UBASH3B, CHD2, ZBTB12, CHI3L2, ZFP36L1, GNAO1, PITPNM2, NTF4, RALGDS, RDH13, DPRX, PDE7B, SHTN1, A2ML1, MEAK7, TMEM184A, ACOX3, SERINC2, ZNF609, AGAP1, KIFC3, BABAM2, ZBTB5, PLEC, CHLSN, HEXB, MYO1E, LMNA, AKAP13, ZSWIM4, BARX2, FAM110A, SERPINE2, PLEKHA7, LTBP1, UTRN, ITPR1, VIT, MYBPC3, PLA2G4E, PPIL1, IFT140, SYNGAP1, SCHIP1, SMYD3, HYCC1, SFXN5, MB21D2, FLNB, DEPP1, SPTLC3, STEAP4, CTSC, VILL, FHL2, GDPD5
